Paper: PMC10956631
Gene lists read by software from the paper's tables and supplementary files (Rummagene). Names were converted to human gene symbols, whatever the organism studied; row order is not kept.

Column: KEPI_A_2326869_SM9635.csv--Gene
Genes (98): ABL1, ADCY7, AFF3, ANKRD33B, AQP11, ARMS2, ASXL3, ATF6B, ATP1A4, B3GNT3, B4GALT4, BIRC5, C2, C2CD2, CACNG4, CALCOCO1, CASQ1, CATSPERG, CBR1, CCDC124, CCDC62, CCL28, CDC42BPA, CDCP1, CHMP4A, CUL7, DDX19B, DNAAF1, DSEL, DYRK1B, EDEM2, ERAP2, ERCC6, ERGIC3, ETV7, FCHO1, GPNMB, HOXB2, HPCAL1, HTRA1, IER3, IL36RN, JAK3, KATNB1, KCNE1, KRT81, LAT2, LY6K, LYNX1, MED1, MMP24, MRPL2, NOP10, NOS1AP, OR52E4, P2RX7, P4HA2, PANK1, PDGFD, PDK2, PHLDB1, PIK3C2B, PLCB1, PSMD5, PURA, RABAC1, RHOB, RNF39, S100A13, SAR1B, SGSM1, SH3BP5, SLC25A24, SLC27A1, SLC6A15, SLCO4A1, SMUG1, SNCG, SPN, STARD5, STON2, THSD7A, TMEM106A, TMX4, TRAPPC4, TRIM58, TTLL4, TUSC3, VAMP3, WDR91, WHR1, XDH, ZBTB45, ZFP57, ZNF100, ZNF208, ZNF229, ZNF559

Column: KEPI_A_2326869_SM9634.csv--Gene
Genes (282): A4GALT, ABCC2, ABTB3, ACOT1, ACTR8, ADCY2, ADCY7, ADORA1, AFF3, ALOX5, AMIGO1, ANGPT2, ANKRD33B, ANO2, ANXA4, AP2A2, APOBEC2, AQP11, AQP3, ARAP2, ARF5, ARFGAP3, ARMS2, ARPC5, ASXL3, ATP10D, ATP11A, ATP1A4, ATP2C2, ATP8A2, B3GNT3, BTBD16, C1QTNF6, C2CD2, CA10, CACNG4, CARD6, CASQ1, CATSPERG, CBLB, CBLC, CBR1, CCK, CDC7, CDCA7L, CDCP1, CDH12, CDH8, CDON, CEACAM19, CELF2, CEP128, CEP72, CFL2, CHMP4A, CLASP1, CLDN16, CLDN8, CNDP2, COX6C, CPVL, CRISPLD1, CSMD1, CUL7, CYP1B1, DDX19B, DIP2C, DISP2, DMXL1, DNAAF1, DPYD, DSCAM, DSEL, DSG2, DYRK1B, ECHDC3, ERAP1, ERAP2, ERCC6, ERICH1, ERVV-1, ETV7, EVC2, EXOC3L4, EYA2, FAM171B, FAM184A, FAM3B, FBXO27, FBXO32, FGF12, FKBP2, FLT4, FZD10, GABRA4, GAS7, GCNT4, GHR, GJB5, GLRB, GPR180, GRAMD4, GSTM3, GSTM4, GSTT1, HEATR4, HEATR5A, HEG1, HEXB, HMOX1, HNRNPA1L2, HOXB2, HPCAL1, HPGD, HTRA1, ICA1, IL36RN, INF2, INPP1, INPP5B, INSL6, IP6K3, ISL1, ITSN1, KCNC4, KCNE1, KCNJ2, KCNJ8, KCNK17, KIF6, KRT80, KRTAP26-1, LAMB4, LCLAT1, LIFR, LPCAT1, LRCH1, LRFN5, LRRC61, LRRC8B, LRRC8D, LRRC8E, LY6K, LYNX1, LYPD5, MAP3K5, MAPRE3, MASTL, MBOAT1, METRNL, MGMT, MRPL2, MTSS1, MUC15, MUC20, MUC4, MYEF2, MYO1E, N4BP1, NAA11, NAALAD2, NAGS, NARS2, NCF2, NHERF1, NNAT, NNT, NOS1AP, NPAS3, OR52E4, ORMDL3, OVCH2, P2RX7, P4HA2, PAK1, PAPPA2, PDGFD, PDK2, PDLIM4, PDP2, PEPD, PEX13, PEX6, PGM1, PHYH, PIK3C2B, PIP5K1C, PLA2G2F, PLA2R1, PLCB1, POLE4, POSTN, POU6F2, PPP2R2B, PRKAG2, PSMD5, PSMG1, PVR, PWP2, QSOX1, RAB27A, RAB6B, RAP1GAP2, RGS6, RHOB, RNF141, RPS28, RPSA, RRP7A, RTN4, S100A13, SAR1B, SCARB2, SCCPDH, SDCBP, SEC14L5, SGSM1, SH3BP5, SH3TC1, SIRAL2, SLC17A5, SLC25A24, SLC27A6, SLC30A8, SLC44A5, SLC6A11, SLC6A15, SLCO4A1, SMUG1, SNCG, SNX25, SNX29, SPESP1, SPINK5, ST3GAL3, STARD5, STBD1, STEAP3, STON1, STON2, SV2B, SYNPO2L, TACSTD2, TAF5L, TBX20, THAP3, THNSL2, THSD7A, TMC6, TMEM106A, TMEM65, TMX4, TOE1, TPPP, TRIB1, TRIM24, TRIM45, TRIM5, TRIM58, TRPV5, TSLIG3A, TTC3, TTPA, TUSC3, TYW2, UNC13B, UNC5CL, VAMP3, VARS2, VPS16, WDR91, WNT7A, ZFYVE19, ZKSCAN4, ZNF197, ZNF205, ZNF208, ZNF28, ZNF502, ZNF559, ZNF595, ZNF611
